Paper: PMC9784514
Source: Rummagene, which extracts columns of genes from supplementary tables. Genes are given as human symbols even where the study used another organism, and not in the table's order.

Column: jpm-12-02006.nxml--Symbol
Caption: The top 50 genes whose mutation results in CDH1 upregulation are listed in **Table 3**  Listing of top 50 genes for which their mutated or wt status associates with a significantly different CDH1 level in GCUpregulatedPCDHA7CD93XAB2SGSM1TRPC7BRINP3ADAMTSL4STAMBPL1TAOK1TADA2BPABPC3ATP8B1ADAM22POU5F2P3H1SMARCA4KCNV2FAM193AMOCOSUBA6KIAA1683TROAPCDH16DHX35SMC3GAD1MAP3K6ZNF418RBM22FMNL2IFFO1KIAA0556MAP4K4NETO2TBPL2DIAPH1LPCAT3ELP3ZFP57FGF21ZMPSTE24EEF1DGABBR2SGCESMARCB1NR0B2ATN1HPRECT2LCYP2U1ITPRID2DownregulatedCDH1
Genes (50): ADRA2A, ASPN, BCL2, BNC2, BOC, CCDC8, CCDC80, CCL19, CFD, CILP, CLMP, COL16A1, COL6A2, COL6A3, COL8A2, COLEC12, CYP1B1, DTX1, EMILIN1, FBLN2, FMNL3, GAS1, GGT5, GLI1, GLI2, GLIPR2, GLT8D2, HIC1, KCNE4, LSP1, MAP1A, OLFML1, OMD, PCDHGB7, PCOLCE, PLEKHO2, POU2AF1, PRRX1, RFTN1, RUNX1T1, S1PR2, SERPINF1, SSC5D, THBS4, TIMP3, TMEM119, TMEM273, TWIST2, VSTM4, ZEB2

Column: jpm-12-02006.nxml--Gene
Genes (49): ACAT2, ATAD2, AURKA, C5orf34, CCT6A, CDK1, CHKA, CKS1B, CMTM8, CPNE1, CSE1L, DCAF13, DDX27, DHCR7, DNMT3B, EFNA1, EIF2S2, ETV4, GAD1, GGH, GPHRB, H2BC5, H3C10, HSD17B7, IDI1, KIF14, KRT80, MAL2, MRGBP, MSMO1, MTBP, NELFCD, NUF2, PDRG1, POLE2, PRELID3B, PRMT3, RAB5IF, RAD54B, RAE1, RFC3, RPN2, SQLE, TDRKH, TMEM14A, TOMM34, TOP2A, TPX2, UBE2C

Column: jpm-12-02006.nxml--Genes
Genes (52): ADAM22, ADAMTSL4, ATN1, ATP8B1, BRINP3, CD93, CDH1, CDH16, CYP2U1, DHX35, DIAPH1, ECT2L, EEF1D, ELP3, FAM193A, FGF21, FMNL2, GABBR2, GAD1, HPR, IFFO1, IQCN, ITPRID2, KATNIP, KCNV2, LPCAT3, MAP3K6, MAP4K4, MOCOS, NETO2, NR0B2, P3H1, PABPC3, PCDHA7, POU5F2, RBM22, SGCE, SGSM1, SMARCA4, SMARCB1, SMC3, STAMBPL1, TADA2B, TAOK1, TBPL2, TROAP, TRPC7, UBA6, XAB2, ZFP57, ZMPSTE24, ZNF418
